Source: Rummagene, which extracts columns of genes from supplementary tables. Genes are given as human symbols even where the study used another organism, and not in the table's order.

Genes (1131): A1BG, AAAS, AADACL2, AANAT, ABCA1, ABCA13, ABCA4, ABCA7, ABCC10, ABCC12, ABCC8, ABCC9, ABCD4, ABCF3, ABHD11, ABTB1, ACAD10, ACADS, ACAP2, ACAP3, ACKR3, ACLY, ACSF3, ACSL6, ACVR1C, ACVR2A, ADAM22, ADAMTS13, ADAMTS18, ADAMTS2, ADCY5, ADGRA2, ADGRA3, ADGRB1, ADGRF5, ADGRG2, ADGRG6, ADGRL2, ADGRV1, ADSS1, AGL, AHI1, AHNAK, AHNAK2, AKAP11, AKAP13, AKAP5, AKT3, ALDH3A1, ALDH3B1, ALDH4A1, ALG3, ALK, ALLC, ALOX15B, ALPK1, ALPK3, ALS2, ALYREF, AMD1, AMPD3, AMZ1, ANAPC5, ANGPT1, ANGPTL6, ANK3, ANKHD1-EIF4EBP3, ANKMY1, ANKRD13D, ANKRD30B, ANKRD44, ANKRD62, ANO2, ANO3, ANO9, ANXA11, AOAH, AOPEP, AP1G2, AP2A2, AP3B2, AP4E1, AP5Z1, APBA1, APBB1, APC, APC2, APLP2, APOB, APOBEC3B, AQP12A, AQP12B, AQP9, ARB2A, ARHGAP1, ARHGAP17, ARHGAP31, ARHGAP44, ARHGEF1, ARHGEF17, ARHGEF18, ARHGEF25, ARHGEF40, ARID1B, ARMC9, ARMCX4, ARPC1A, ARVCF, ASAP2, ASB10, ASB14, ASB15, ASB2, ASPM, ASS1, ASTN2, ATAD3B, ATF7IP, ATG16L1, ATG16L2, ATG2B, ATOH8, ATP13A5, ATP1A3, ATP2B3, ATP6V1C1, ATP8A1, ATP8A2, ATP8B2, ATRX, AVEN, AXIN2, AXL, B3GLCT, BAHD1, BBX, BCAS1, BCL11B, BEGAIN, BIN2, BLM, BNIP5, BPIFA2, BPIFA3, BPIFB3, BPIFB4, BPTF, BRDT, BRMS1, BRWD1, BTD, C11orf21, C16orf96, C1QTNF3, C1orf162, C1orf167, C2CD2, C2CD3, CACNA1A, CACNA1H, CACNB3, CALHM1, CAMK2A, CAMKK2, CAMSAP1, CAPN10, CARD11, CARD14, CASP8, CATSPER1, CATSPERT, CBL, CCDC112, CCDC136, CCDC154, CCDC170, CCDC171, CCDC34, CCDC40, CCDC54, CCDC80, CCDC85A, CCDC88B, CCER1, CCM2, CCNF, CCNL2, CD101, CD163L1, CD209, CD276, CD69, CDC25B, CDK5RAP3, CDKN1A, CDKN1B, CEACAM6, CEACAM7, CECR2, CEP104, CEP162, CEP170B, CEP295, CERT1, CES5A, CFAP251, CFAP44, CFAP46, CFAP47, CFAP91, CFH, CHD7, CHI3L1, CHIT1, CHRNA7, CHST10, CHST15, CHSY3, CIAO2B, CIC, CILP, CLCA4, CLCN1, CLMP, CLRN1, CMYA5, CNPPD1, CNTFR, CNTLN, CNTNAP3B, CNTNAP4, COASY, COL18A1, COL24A1, COL27A1, COL4A2, COL4A4, COL6A3, COLEC12, COMT, CPA1, CPAMD8, CPLANE1, CPSF1, CRAMP1, CREBBP, CRX, CSHL1, CSMD1, CSNK1A1L, CSPG5, CSRNP3, CSRP1, CTNNA2, CTNND1, CTRB2, CX3CL1, CX3CR1, CXCR4, CXorf58, CYP11B2, CYP2A6, CYP2F1, CYP2S1, CYP4A11, CYP4A22, CYP4F11, CYP4F12, DAAM1, DACT1, DAGLA, DAP, DAPK1, DBF4, DBNL, DCAF17, DCAKD, DCC, DCHS1, DCLK3, DCTN2, DDTL, DDX19A, DDX43, DEAF1, DECR2, DEF8, DEFB132, DENND1B, DENND3, DENND4A, DENND6A, DGKG, DGKI, DHRS1, DHRS12, DHTKD1, DIAPH3, DIPK2A, DLK1, DLX5, DMC1, DMD, DMXL1, DNAAF1, DNAAF2, DNAH1, DNAH10, DNAH2, DNAH5, DNAH7, DNAH8, DNAJB4, DNAJC22, DNHD1, DOCK2, DOT1L, DPYSL2, DPYSL4, DPYSL5, DRC10, DRC5, DSCAM, DSG2, DTHD1, DTX4, DUOX1, DYNC1H1, DYSF, DZANK1, E2F8, ECE2, ECT2, ECT2L, EEF1A1, EGFLAM, EHD4, EIF3F, ELAVL4, ELK1, ELOB, ENPP7, ENTREP2, EPHA2, EPPK1, EPS8, ERBIN, ERP44, ERVFRD-1, ESX1, EVC2, EXOG, EXT2, F8, FADS6, FAM124A, FAM135A, FAM177A1, FAM178B, FAM221A, FAM78A, FANCM, FAP, FARP1, FAT3, FBN2, FBXL13, FBXL4, FBXO17, FBXO30, FBXO32, FBXO45, FBXO9, FCGBP, FCRL2, FCRL4, FCRLB, FERMT1, FGF12, FGL1, FIBCD1, FJX1, FLG2, FLRT1, FMN2, FOCAD, FOXC2, FOXF1, FPGT-TNNI3K, FREM1, FRMD8, FUT8, GAB4, GABRA6, GALC, GALNT1, GARIN4, GARRE1, GAS2L3, GBP7, GCGR, GCM2, GDA, GDF1, GDF3, GGA3, GGN, GGNBP2, GLI3, GLUL, GLYATL3, GMPPA, GOLGA2, GOLGA4, GPR146, GPR162, GPR179, GPR35, GPR50, GPS2, GPT, GRAMD1B, GRIK4, GRIN2C, GRIN3A, GRM2, GRM3, GRM4, GRSF1, GRTP1, GSC, GSE1, GSN, GYS2, H1-2, H2BC3, H4C16, H4C4, HACL2, HADH, HAUS6, HCLS1, HCN1, HCN4, HDAC2, HEATR1, HECTD1, HECTD4, HHIPL1, HIP1R, HIPK4, HLA-A, HLA-F, HMBS, HMCN1, HMGCR, HNMT, HOOK3, HOXC10, HOXD3, HRH3, HRNR, HS3ST3B1, HSF1, HSPA4, HYAL4, HYDIN, ICE1, ICOSLG, IDE, IFI44, IFIH1, IGDCC4, IGFN1, IGSF9B, IKBKE, IKZF1, IKZF2, IL17RE, IL40, ILKAP, IMPG1, INAFM1, INS-IGF2, INSC, IQGAP3, IQSEC1, IRAG1, IRF7, IRF9, ITCH, ITGAM, ITGB3, ITGBL1, ITPR2, IVL, JCAD, JUND, KALRN, KANK1, KAT14, KCNG4, KCNK7, KCNQ1, KCNS2, KCTD1, KDM4A, KDM4C, KDM6A, KIAA0825, KIAA1191, KIAA1549, KIAA1549L, KIAA1755, KIAA2012, KIF13B, KIF14, KIF15, KIF18B, KIF19, KIF25, KIF26A, KIF27, KIF2B, KIF4B, KIFC2, KIR2DS2, KIR2DS4, KLF1, KLHDC7A, KLHDC9, KLHL30, KLK3, KLK9, KMT2A, KMT2B, KMT2C, KNTC1, KRABD3, KRT33A, KRT34, KRT38, KRT4, KRT73, KRTAP10-1, KRTAP10-2, KRTAP10-6, KRTAP10-7, L1CAM, LAG3, LAMB3, LAMB4, LAMC3, LARGE2, LATS1, LAYN, LBX2, LDHAL6B, LDHD, LDLRAD1, LILRA1, LILRA2, LILRA4, LILRB1, LILRB2, LIM2, LIMD2, LIPG, LIPI, LIX1L, LMF1, LMO7, LMTK1, LOXHD1, LRP1, LRP1B, LRP5, LRRC41, LRRC56, LRRC8C, LRRK1, LSS, LTK, LUZP1, LUZP4, LYPLA1, LYSMD2, MAB21L4, MAGEA4, MAGEE1, MAN2A2, MANSC1, MAP10, MAP1B, MAP2, MAP3K13, MAP3K20, MAP3K7CL, MAP7, MAPK15, MAPK4, MARCHF6, MARCKS, MARK3, MARS2, MASP2, MBD6, MCM3AP, MCTP1, MCUB, MDGA2, MED17, MEDAG, MEGF10, MESP2, METTL14, MEX3D, MGAM2, MIB2, MICAL3, MIF4GD, MISP, MLC1, MLIP, MMEL1, MMP20, MOAP1, MOGS, MPDZ, MPP4, MRGPRX1, MRO, MROH5, MRPL39, MTCL1, MTHFD1, MTHFSD, MTPAP, MTREX, MTX3, MUC16, MUC17, MUC2, MUC3A, MUC4, MUC6, MUTYH, MVK, MXRA5, MYADML2, MYBPC2, MYH8, MYNN, MYO15A, MYO16, MYO1E, MYO1G, MYO5A, MYO7B, MYOM1, MYOM2, MYOZ2, MYT1L, NAA20, NADK, NALCN, NBAS, NBEA, NCF4, NCK2, NCKAP5L, NCKIPSD, NCSTN, NDUFAF6, NEB, NECTIN1, NEIL2, NEU4, NFATC4, NHERF1, NID2, NISCH, NKX3-1, NLGN2, NLRP6, NOL10, NOP2, NOP58, NOX4, NPAS1, NPDC1, NPEPPS, NRBP2, NRXN2, NSUN2, NT5C1B-RDH14, NTNG1, NTNG2, NUDT18, NUMA1, NUP210, OBSCN, OBSL1, ODAD1, OGFOD2, OGFR, OLFM1, OPRD1, OR10J1, OR10Z1, OR1N1, OR2L2, OR2T29, OR2T5, OR4C15, OR4N2, OR4S1, OR51F1, OR52D1, OR52M1, OR5AR1, OR5H14, OR5K4, OR6C65, OR6N2, OR7G1, OR8J1, OR9A4, OTOA, OTOF, OTOGL, OTOL1, OTOP2, OXR1, P3H1, PABPC3, PACSIN1, PACSIN3, PALD1, PALLD, PAPLN, PARP10, PASK, PAX5, PCCA, PCDH17, PCDH8, PCDHA12, PCDHA6, PCDHB13, PCDHB16, PCDHB3, PCDHB5, PCDHGA11, PCDHGA3, PCF11, PCNT, PCOLCE, PDE1A, PDE6B, PDE8B, PDGFRB, PDZD7, PEA15, PEAK1, PEAR1, PEBP4, PECR, PGAP3, PGC, PGLYRP4, PHACTR2, PI4KA, PIEZO1, PIGX, PIK3CA, PIK3R6, PKD2, PKHD1L1, PKN3, PLA2G4A, PLA2G4D, PLCD4, PLCG2, PLCXD2, PLEC, PLEKHG2, PLEKHM1, PLPP1, PLXNB3, PNMA8A, PNPLA7, PODXL, POLB, POLE, POLH, POM121, PON1, PON3, POT1, POU6F1, PPFIA2, PPIL2, PPM1H, PPOX, PPP1CA, PPP1R16B, PRAG1, PRAMEF6, PRB1, PRB2, PRDM6, PREX1, PRMT1, PRMT3, PROX2, PRPF40A, PRPS1, PRR14L, PRR19, PRR22, PRR27, PRRC2C, PRRT4, PRUNE2, PSG4, PSG6, PSMD9, PSME4, PSMG2, PSTPIP2, PTCHD3, PTPRB, PTPRS, PTPRT, PWP2, PXDN, QSOX1, RAB11FIP1, RAB11FIP4, RAB19, RABGGTB, RAD51AP2, RAD52, RALYL, RANBP17, RASA3, RASSF9, RBFOX1, RBM23, RBM42, RBP5, RC3H1, RCBTB2, RDH10, RELN, RET, RFX1, RFX2, RFX5, RGS11, RGS12, RHOQ, RIF1, RIN2, RNASE6, RND1, RNF170, RNF43, ROBO2, ROPN1L, ROR2, RP1, RP9, RPL3L, RPL4, RPS24, RTN1, RUBCNL, RUFY1, RYR2, SACK1C, SACS, SALL1, SALL4, SAMD9, SAXO1, SCAMP3, SCAMP4, SCNN1A, SCNN1D, SCPEP1, SCRIB, SDK1, SDK2, SEC16A, SEPTIN4, SERPIND1, SESTD1, SETBP1, SETD2, SETD5, SF3A2, SFPQ, SGIP1, SGO2, SH3PXD2A, SH3PXD2B, SHF, SHPRH, SIDT2, SIGLEC1, SIGMAR1, SLC12A1, SLC12A5, SLC12A7, SLC15A1, SLC15A2, SLC20A2, SLC22A3, SLC24A3, SLC25A18, SLC25A38, SLC25A40, SLC25A48, SLC26A11, SLC27A1, SLC30A8, SLC35F3, SLC36A4, SLC38A10, SLC5A9, SLC6A11, SLC6A13, SLC7A8, SLC8A3, SLCO1B3, SLCO1C1, SLCO6A1, SMAD4, SMC3, SNAP29, SNAPC4, SNCAIP, SNRNP35, SNX25, SP4, SP7, SP9, SPARCL1, SPATA22, SPATA31C1, SPATA31D1, SPATA31H1, SPATS2, SPMIP4, SPMIP7, SPMIP9, SPTAN1, SPTBN1, SQSTM1, SRGAP2B, SRRM3, SSC5D, SSTR4, ST3GAL1, STAT1, STEAP1, STK36, STRA6, STRA8, STX4, SUPT20HL1, SYNE1, SYNE2, SYNM, SYT8, SZT2, TACR3, TAF1L, TAF6, TAGAP, TANC2, TBC1D8, TBC1D9, TBCD, TBX2, TBXAS1, TCEAL4, TDRD6, TDRKH, TEDC1, TEKTL1, TET3, TEX15, TFAP2C, TG, TGM1, TGM5, TGOLN2, THOC2, THSD7A, TIAM2, TICRR, TIGD5, TJAP1, TJP1, TLN2, TLR1, TLR4, TLR6, TM4SF20, TMA16, TMC6, TMEM130, TMEM156, TMEM200C, TMEM255B, TMEM278, TMEM43, TMEM54, TMPRSS13, TMX4, TNFRSF18, TNFRSF19, TNFRSF6B, TNIP1, TNK1, TNK2, TNS1, TOPAZ1, TP53, TP53BP2, TPM1, TRAPPC10, TRDN, TRIL, TRIM24, TRIM59, TRIM71, TRIOBP, TRIP10, TRIP12, TRMT1L, TROAP, TSC22D4, TSNAX, TSTD2, TTC31, TTN, TUBB6, TXNIP, UAP1, UBE2W, UBE3B, UBE4A, UBN2, UFL1, UGT2A3, UGT2B28, UGT3A2, UIMC1, ULK2, ULK4, UNC80, UROC1, USF3, USH2A, USHBP1, USP16, USP43, USP5, VAC14, VAV3, VCAN, VN1R2, VPS11, VPS13C, VRK2, VSIG10L, VWA5B2, WDR17, WDR37, WDR49, WDR86, WNK3, WNT10A, XIRP2, XRN1, ZBBX, ZC3H3, ZC3H8, ZC3HAV1, ZCCHC14, ZCCHC3, ZCWPW1, ZFHX3, ZFHX4, ZMYM1, ZMYND8, ZNF114, ZNF211, ZNF225, ZNF226, ZNF280A, ZNF285, ZNF337, ZNF33B, ZNF407, ZNF41, ZNF420, ZNF479, ZNF517, ZNF565, ZNF592, ZNF598, ZNF608, ZNF610, ZNF611, ZNF676, ZNF710, ZNF763, ZNF808, ZNF837, ZNF875, ZNF91, ZRANB3, ZSCAN10, ZSCAN25, ZSCAN30, ZW10
Column: 13073_2019_654_MOESM2_ESM.xlsx-COCM1_tsv-gene_name

Genes (2478): AANAT, ABCA10, ABCA12, ABCA13, ABCA3, ABCA4, ABCA5, ABCA7, ABCA9, ABCB1, ABCC11, ABCC3, ABCC6, ABCC8, ABCC9, ABHD10, ABI3BP, ABLIM3, ABRACL, ACACA, ACADSB, ACAN, ACAP1, ACAP3, ACIN1, ACKR3, ACSF3, ACSM2B, ACSM3, ACSM6, ACTBL2, ACTL6B, ACTL8, ACVR2A, ACVRL1, ADAD1, ADAM22, ADAM28, ADAM7, ADAMTS12, ADAMTS13, ADAMTS9, ADAMTSL1, ADAMTSL3, ADAMTSL4, ADAMTSL5, ADAR, ADCK2, ADCY10, ADCY4, ADCY5, ADCY7, ADD3, ADGRA1, ADGRA2, ADGRB1, ADGRB2, ADGRG7, ADGRL4, ADGRV1, ADH5, ADIPOR1, ADIPOR2, ADNP, ADNP2, ADRA2A, ADRB1, ADRB2, ADRM1, AFAP1, AFDN, AFF1, AGBL5, AGRN, AGXT2, AHDC1, AIRE, AJM1, AK2, AK8, AK9, AKAP11, AKAP12, AKAP8L, AKR7A3, AKT1, AKT1S1, AKT3, ALDH1B1, ALG13, ALKBH8, ALOX12B, ALPG, ALPK3, ALPL, ALS2CL, AMER1, AMER3, AMH, AMIGO2, AMOTL2, AMPD3, AMZ1, ANAPC2, ANGPT4, ANK1, ANK2, ANKH, ANKIB1, ANKK1, ANKLE2, ANKRD11, ANKRD12, ANKRD13C, ANKRD16, ANKRD30A, ANKRD30B, ANKRD35, ANKRD62, ANKRD65, ANKS3, ANPEP, ANTXR2, ANXA11, ANXA13, AOAH, AP2A2, AP2M1, AP3B2, AP3M2, AP4M1, AP5Z1, APBA3, APC, APCS, APEH, APOB, APOE, APPL1, ARFGEF2, ARFGEF3, ARHGAP17, ARHGAP18, ARHGAP22, ARHGAP27, ARHGAP28, ARHGAP29, ARHGAP35, ARHGAP36, ARHGAP4, ARHGAP40, ARHGEF11, ARHGEF18, ARHGEF25, ARHGEF28, ARHGEF33, ARHGEF38, ARID1A, ARID1B, ARID4B, ARID5A, ARMC6, ARMCX2, ARMCX3, ARMCX4, ARPP21, ARRDC2, ARSA, ARSJ, ASAH1, ASB12, ASB14, ASB16, ASB2, ASCC1, ASCC3, ASCL2, ASH1L, ASIC2, ASNS, ASPG, ASPHD1, ASPM, ASRGL1, ASTE1, ASXL1, ATAD2, ATG13, ATG4B, ATG4C, ATG9B, ATM, ATN1, ATP10A, ATP10B, ATP11A, ATP11B, ATP13A2, ATP13A3, ATP2A1, ATP2B3, ATP4A, ATP6V1H, ATP8A2, ATP8B1, ATRIP, ATXN1, ATXN7, AURKB, AVPR2, AXIN2, AXL, B3GAT3, B3GNT6, B3GNT9, B4GALNT2, B4GALT6, BACH2, BAHD1, BAX, BBS2, BCAM, BCAR3, BCCIP, BCL2L10, BCL9, BCL9L, BCORL1, BDH1, BEGAIN, BEND2, BEST2, BICRA, BIVM-ERCC5, BLTP1, BLTP3A, BMP10, BMPR1B, BNC2, BOP1, BPNT2, BPTF, BRCA1, BRCA2, BRD10, BRD3, BRDT, BRPF1, BRSK1, BRWD1, BSCL2, BST1, BTAF1, BTBD17, BTBD18, BTNL9, C10orf71, C10orf90, C11orf16, C11orf52, C11orf96, C12orf42, C12orf56, C15orf40, C18orf54, C1QTNF6, C1S, C1orf141, C1orf162, C1orf87, C1orf94, C2, C2orf42, C2orf78, C3, C6, C6orf132, C8B, C8orf44-SGK3, C9orf40, CA13, CAB39, CABLES1, CACNA1A, CACNA1B, CACNA1E, CACNA1G, CACNA1H, CACNA1I, CACNA2D1, CACNA2D3, CACNB2, CACNG4, CALD1, CALML3, CAMK4, CAMKV, CAMTA1, CAMTA2, CAND2, CAPN15, CAPN6, CARD9, CARF, CARM1, CARMIL3, CARNS1, CASD1, CASKIN1, CASKIN2, CASP4, CASP5, CASP8, CASR, CASS4, CASZ1, CATSPERE, CATSPERT, CBFA2T3, CCDC110, CCDC12, CCDC120, CCDC124, CCDC148, CCDC18, CCDC180, CCDC183, CCDC184, CCDC185, CCDC27, CCDC38, CCDC40, CCDC7, CCDC73, CCDC8, CCDC88B, CCDC88C, CCIN, CCM2L, CCNA1, CCNB3, CCR5, CCR6, CCR7, CCSER1, CD101, CD151, CD177, CD1A, CD200, CD22, CD300LF, CD3G, CD44, CD58, CD8A, CDC14A, CDC20, CDC23, CDC25B, CDC27, CDC40, CDC42BPA, CDC6, CDCA2, CDCA5, CDH22, CDH24, CDH3, CDH4, CDH6, CDHR1, CDHR3, CDK14, CDKN2A, CDR2, CDRT15L2, CDS1, CDT1, CEBPE, CEL, CELA1, CELF2, CELF4, CELSR2, CENPB, CENPF, CENPP, CEP162, CEP170B, CEP192, CEP290, CEP83, CEP85, CER1, CFAP157, CFAP206, CFAP210, CFAP46, CFAP68, CFAP74, CFAP97, CFI, CFTR, CGN, CGNL1, CHD3, CHD8, CHFR, CHID1, CHKA, CHRM3, CHRNA6, CHST13, CHST4, CHST8, CIAO3, CIMAP1D, CIMIP1, CINP, CIP2A, CKM, CLCN3, CLCN7, CLCNKB, CLDN18, CLDN6, CLEC4G, CLEC9A, CLIP3, CLIP4, CLK2, CLN5, CLOCK, CLPTM1, CLPTM1L, CMPK2, CMTM1, CMTR1, CMYA5, CNDP2, CNGA2, CNGB3, CNIH4, CNNM2, CNNM4, CNOT1, CNOT9, CNTN2, CNTN4, CNTNAP2, COBL, COBLL1, COG4, COG5, COG6, COL11A1, COL12A1, COL13A1, COL15A1, COL18A1, COL1A1, COL20A1, COL22A1, COL4A2, COL4A5, COL5A3, COL6A1, COL6A2, COL6A3, COL6A5, COL6A6, COL7A1, COL8A2, COL9A1, COLQ, COMT, COPA, COPG2, CORIN, CORO2A, CORO7-PAM16, COX4I1, CPA1, CPAMD8, CPB1, CPLANE1, CPOX, CPSF1, CR2, CRACD, CRACDL, CRB1, CRISPLD2, CROCC, CRTAM, CRTC1, CRYAA, CRYBB2, CRYBG3, CSF2RB, CSMD2, CSPG4, CT47B1, CTBS, CTNND2, CTPS1, CTSC, CTSH, CTSK, CTU1, CUX1, CWC25, CYB5R4, CYB5R5, CYFIP2, CYLC1, CYP26C1, CYP3A7-CYP3A51P, CYP4A22, CYP4F3, CYSRT1, CYTH1, D2HGDH, DAB2, DAB2IP, DACH1, DACT2, DAG1, DALRD3, DAPK1, DAZAP1, DBNDD1, DCAF1, DCAF5, DCDC1, DCDC2C, DCLK1, DCLK3, DDAH1, DDB1, DDI1, DDIAS, DDX17, DDX31, DDX39B, DDX53, DDX54, DDX60, DEFA6, DEFB4A, DEGS2, DEMA1, DENND1C, DENND2B, DENND2C, DEPDC4, DES, DGAT1, DGCR2, DGCR8, DGKA, DHCR7, DHPS, DHRS12, DHRS13, DHRS7B, DHX16, DHX30, DHX34, DIP2A, DIP2C, DIS3, DISP1, DKK1, DKK2, DLAT, DLGAP2, DLGAP5, DLX4, DMBT1, DMBX1, DMD, DMXL2, DNAH10, DNAH12, DNAH17, DNAH3, DNAH6, DNAH8, DNAH9, DNAJC11, DNAJC13, DNAJC14, DNAJC21, DNAJC3, DNM1L, DNMT1, DNTT, DOCK10, DOCK7, DOHH, DOK5, DOP1B, DORIP1, DPAGT1, DPF2, DPP3, DPP6, DPRX, DSC2, DSCAML1, DSG4, DTNB, DTX1, DTX2, DUOX2, DUOXA1, DUSP12, DUSP23, DUSP5, DUSP8, DVL1, DYNC1H1, DYNLT4, DYRK1A, DYRK2, DYRK4, DZIP1, DZIP1L, E2F1, E2F7, EBF4, EBLN1, EBP, EBPL, ECSIT, ECT2L, EDEM3, EDNRA, EEF1D, EEPD1, EFCAB5, EFCC1, EFNB3, EHBP1, EIF1AX, EIF2AK4, EIF3A, EIF3B, EIF3C, EIF3CL, EIPR1, ELAC1, ELAPOR1, ELAVL4, ELF3, ELOVL5, EMILIN1, ENAM, ENC1, ENOX1, ENPP4, EP300, EP400, EPB41L2, EPB41L3, EPB41L4A, EPB42, EPG5, EPHA2, EPHA3, EPN2, EPS8L3, ERC1, ERICH3, ERLEC1, ERMAP, ERVFRD-1, ESPN, ESPNL, ESS2, ESX1, ETV1, EVI5, EXD3, EXOC5, EXOSC10, EYS, EZHIP, F12, F5, F8, FAAH, FAAP100, FAM110A, FAM120C, FAM149A, FAM171A1, FAM185A, FAM186A, FAM216A, FAM3B, FAM47C, FAM50A, FAM9A, FANCA, FANCD2, FANCF, FARP2, FARSA, FASTK, FASTKD5, FAT2, FAT3, FAT4, FBF1, FBLN2, FBLN5, FBN1, FBN2, FBP2, FBRS, FBXL17, FBXL19, FBXL7, FBXO15, FBXO32, FBXO43, FCER2, FCRL2, FCSK, FDXACB1, FEM1C, FER1L5, FER1L6, FERD3L, FES, FGD3, FGF1, FGF9, FGFBP1, FHIP1A, FHIP1B, FHIP2B, FHOD1, FHOD3, FIZ1, FKBP5, FLG, FLI1, FLII, FLNB, FLNC, FLT1, FMN2, FN1, FN3KRP, FNDC1, FNIP2, FOXA3, FOXC1, FOXD1, FOXF1, FOXI1, FOXO1, FOXO3, FOXP2, FPGT-TNNI3K, FRAS1, FRG2C, FRMD4A, FRMD6, FRMPD2, FRMPD3, FRYL, FSAF1, FSIP2, FSTL5, FTCD, FUBP1, FUT2, FUT6, FUT8, FYN, FZR1, G6PD, GABRA5, GABRG3, GAD1, GAL3ST2, GAL3ST3, GALC, GALK1, GALNS, GALNT12, GALNT8, GANAB, GAPVD1, GARNL3, GART, GAS2L2, GAS7, GATA5, GATB, GBA1, GBP3, GBX2, GCG, GCNT4, GDF5, GEMIN5, GFM2, GFRA1, GGT7, GID8, GIGYF1, GIPC1, GJA3, GJB4, GJD4, GLCCI1, GLDN, GLI1, GLI2, GLIS1, GLIS2, GMEB2, GMIP, GNAZ, GNB1, GNB1L, GNL1, GNPAT, GOLGA2, GOLGA3, GON4L, GOSR2, GPC2, GPD1L, GPIHBP1, GPKOW, GPN1, GPR101, GPR108, GPR158, GPR173, GPR179, GPR26, GPR32, GPR61, GPR65, GPR83, GPRASP1, GPRC6A, GPS2, GPT, GPX4, GREB1L, GRID2, GRIK2, GRIP2, GRIPAP1, GRK7, GSAP, GSDMB, GSDMD, GSDME, GSG1L, GSK3A, GSS, GTF3C1, GTPBP4, GTSE1, GZF1, H2AC14, H2BC1, H3-5, H4C2, H6PD, HACL1, HACL2, HAL, HAP1, HCFC1, HCRTR1, HDAC2, HDAC4, HDAC5, HDAC7, HDAC8, HDGFL1, HEATR5A, HEATR5B, HECW1, HECW2, HEG1, HELLS, HELQ, HELZ, HELZ2, HEPACAM2, HERC2, HERC4, HES3, HEXD, HEY2, HHLA1, HHLA2, HIC1, HID1, HIF1AN, HIP1, HIPK3, HIVEP3, HLA-C, HLA-DQB1, HLA-F, HLX, HMCN2, HMGB4, HMGCL, HMGCS2, HMGXB3, HMMR, HMX3, HNRNPL, HOMER2, HOXA2, HOXB6, HOXB9, HOXC13, HPN, HPS6, HPSE2, HRNR, HS2ST1, HS3ST6, HS6ST2, HSD17B2, HSF1, HSF4, HSPA12B, HSPA13, HSPE1-MOB4, HSPG2, HTR6, HUNK, ICAM5, ICE2, IDH2, IDUA, IFFO1, IFNW1, IFT140, IFT172, IFT54, IGDCC4, IGF2BP1, IGF2R, IGFALS, IGFBP1, IGFBP4, IGFN1, IGSF1, IGSF5, IGSF9, IKZF4, IL12RB2, IL13RA2, IL17RB, IL17RE, IL19, IL2RA, INO80, INO80E, INTS11, INTS2, INVS, IP6K1, IQCF1, IQGAP1, IQSEC2, IQUB, IRF2BPL, IRS1, IRS4, IRX2, IRX3, IRX5, ISLR2, ISM1, ITFG1, ITGA10, ITGA11, ITGA2, ITGA9, ITGAE, ITGAX, ITGB3, ITGB4, ITGB5, ITIH1, ITLN1, ITPKC, ITPRID1, ITSN2, IVL, IWS1, JAK1, JAK2, JAK3, JAKMIP2, JAKMIP3, JMJD6, JPH1, JPH3, JPH4, KALRN, KANK1, KANSL1L, KARS1, KAT8, KATNA1, KBTBD11, KBTBD13, KCNA3, KCNA5, KCNAB1, KCNC1, KCNG1, KCNG4, KCNH1, KCNH2, KCNH5, KCNJ18, KCNJ3, KCNJ8, KCNK10, KCNMB2, KCNN3, KDELR2, KDM4B, KDM6B, KDR, KEAP1, KHK, KIAA0319, KIAA0586, KIAA1210, KIAA1217, KIAA1614, KIAA2012, KIF13B, KIF16B, KIF19, KIF1B, KIF20A, KIF21A, KIF21B, KIF23, KIF26A, KIF2C, KIF4A, KIF7, KIFC1, KISS1R, KIT, KL, KLC3, KLF7, KLHL14, KLHL22, KLHL26, KLHL27, KLHL3, KLHL36, KLHL6, KLHL9, KLRC2, KMO, KMT2B, KMT2C, KMT2D, KMT2E, KMT5C, KPRP, KREMEN1, KRI1, KRT10, KRT15, KRT222, KRT26, KRT34, KRT81, KRT86, KRTAP13-2, KRTAP19-5, KRTAP24-1, KSR2, KTN1, L3MBTL1, LAD1, LAMA1, LAMA3, LAMA4, LAMA5, LAMB2, LAMB3, LAMC1, LANCL3, LARGE1, LARP7, LARS1, LAYN, LBP, LBR, LCE1E, LCE6A, LCN1, LCN8, LCT, LDLR, LELP1, LGI2, LHCGR, LHFPL3, LIG3, LILRB4, LILRB5, LIN9, LINGO1, LIPE, LMF1, LMO1, LMTK3, LONP2, LONRF3, LOXHD1, LOXL3, LPAR1, LPIN1, LRCH3, LRCH4, LRFN1, LRFN2, LRIG1, LRP1, LRP11, LRP2, LRP3, LRRC14, LRRC17, LRRC18, LRRC32, LRRC42, LRRC75A, LRRFIP1, LRRFIP2, LRRN3, LRRN4, LRTM3, LRWD1, LTBP2, LTBP3, LTBP4, LTK, LURAP1L, LUZP1, LVRN, LY75, LY75-CD302, LY9, LYPD3, LYSMD4, LYZL6, MAB21L4, MACF1, MACROD2, MACROH2A2, MADD, MAEA, MAGEA3, MAGEB16, MAGEC1, MAGEC2, MAGEC3, MAGED1, MAGEE1, MAGEH1, MALRD1, MAMDC4, MAMLD1, MAN1A1, MAN2B2, MAP1A, MAP2K1, MAP2K2, MAP2K4, MAP3K10, MAP3K3, MAP3K9, MAP4K2, MAP7D1, MAP7D2, MAP9, MAPK4, MAPK8IP2, MARCHF10, MARK2, MARVELD2, MASP1, MAST1, MATCAP1, MATN3, MATR3, MAU2, MAZ, MBD5, MBOAT7, MC2R, MCAM, MCC, MCF2L, MCHR1, MCTP1, MDGA2, MDN1, MED10, MED12, MED14, MED16, MED4, MEF2C, MEGF10, MEGF11, MEGF6, MEIOC, MEIS1, MEIS2, MEPCE, MESP2, MET, METTL13, METTL17, METTL27, MEX3A, MGA, MGAM, MGAT1, MIA2, MIB2, MICAL3, MIDEAS, MIEF1, MIEF2, MILR1, MINK1, MIOS, MIPEP, MIS18BP1, MKRN3, MLC1, MLH3, MLLT3, MLPH, MMP17, MMP21, MMRN1, MN1, MNS1, MOB3A, MOB3C, MOB4, MOCS3, MON2, MORC3, MORC4, MOV10, MOXD1, MPEG1, MPIG6B, MPZL2, MRC2, MRI1, MROH1, MROH5, MROH7, MRPL53, MSH3, MSLN, MSN, MSR1, MSRA, MST1, MTARC2, MTCL1, MTCL2, MTIF2, MTMR4, MTSS1, MTSS2, MTTP, MTUS2, MUC12, MUC16, MUC17, MUC2, MUC22, MUC3A, MUC4, MUC5AC, MUC5B, MUC6, MUL1, MVK, MX2, MXI1, MXRA8, MYCL, MYD88, MYH1, MYH10, MYH13, MYH14, MYH4, MYH6, MYO10, MYO15A, MYO18B, MYO1A, MYO1C, MYO1F, MYO5B, MYO5C, MYO7B, MYO9B, MYOM2, MYOM3, MYPOP, MYT1L, MZF1, N4BP1, N4BP3, NAA16, NAALADL2, NAB2, NACC2, NADSYN1, NAGLU, NALF2, NAT1, NAT10, NAV2, NAV3, NBAS, NBEAL1, NBR1, NCAPD2, NCAPD3, NCCRP1, NCKAP5L, NCKIPSD, NCOA1, NCOA2, NCOA4, NDUFA10, NDUFS7, NEB, NECTIN3, NEFH, NEIL3, NELFA, NELFB, NENF, NEO1, NEUROD4, NEUROD6, NF1, NFATC4, NFKBIL1, NGLY1, NHLRC3, NHS, NIF3L1, NINL, NIPA2, NKD2, NKX1-1, NLRC3, NLRP5, NLRP8, NME7, NME9, NMI, NMRAL1, NMT1, NOD2, NOL10, NOP16, NOP9, NOTCH2, NOTCH3, NOVA2, NOX3, NPC1L1, NPEPL1, NPFFR1, NPHP3, NR1H2, NR1H4, NR2C2AP, NRG2, NRIP1, NRP2, NRSN2, NSFL1C, NT5E, NTMT1, NUDT12, NUDT6, NUDT8, NUMA1, NUP188, NUP62CL, NUTM1, NWD2, NXPE3, NYAP1, NYAP2, NYX, OAS2, OCRL, ODAD2, ODAM, ODF2L, OGT, OLA1, OLFM2, OPHN1, OPN4, OR10AG1, OR10G4, OR10H2, OR10P1, OR13C9, OR14C36, OR1D2, OR2AT4, OR2G3, OR2T1, OR2T2, OR4C16, OR4M1, OR51I1, OR52H1, OR5B12, OR5V1, OR6A2, OR6B2, OR6X1, OR7C2, OR7E24, OR8J3, OR9A4, OSBPL10, OSBPL1A, OSM, OTOG, OTUD7A, OXA1L, OXCT1, P2RX3, P4HTM, PABIR1, PACS2, PADI2, PAK1IP1, PALB2, PALM2AKAP2, PALS1, PANK1, PANX2, PAPOLB, PAQR4, PAQR9, PARD3B, PARD6G, PARP1, PASK, PAWR, PAX6, PBRM1, PC, PCARE, PCBP3, PCCA, PCDH10, PCDH8, PCDHA10, PCDHA4, PCDHAC1, PCDHB11, PCDHB12, PCDHB14, PCDHB15, PCDHB16, PCDHB4, PCDHB5, PCDHB6, PCDHGA10, PCDHGA11, PCDHGA3, PCDHGB1, PCDHGB2, PCDHGB3, PCDHGC3, PCF11, PCLO, PCNT, PCNX2, PCSK6, PDCD1LG2, PDE3A, PDE4A, PDE4DIP, PDE6A, PDE8B, PDGFRB, PDLIM5, PDLIM7, PDP1, PDPK1, PDPR, PDS5A, PDS5B, PDXDC1, PDZD2, PDZD4, PDZRN4, PEPD, PER1, PER2, PER3, PFAS, PFKFB3, PFKL, PFKP, PGAP2, PGGHG, PHACTR2, PHACTR4, PHB1, PHF10, PHF2, PHF20, PHF21B, PHKB, PHKG1, PHKG2, PHLPP1, PHRF1, PIAS1, PIDD1, PIEZO1, PIEZO2, PIGV, PIGZ, PIH1D2, PIK3C2A, PIK3C2B, PIK3C2G, PIK3C3, PIK3CA, PIK3R5, PIP4P2, PITPNM1, PITPNM3, PIWIL2, PKD1, PKD1L2, PKD1L3, PKD2, PKD2L2, PKDREJ, PKHD1, PKHD1L1, PKN1, PKN3, PLA2G2C, PLA2G4D, PLA2R1, PLAGL2, PLAU, PLCB1, PLCD3, PLCE1, PLCG1, PLCH2, PLCL1, PLCL2, PLEC, PLEKHA6, PLEKHA7, PLEKHF1, PLEKHG1, PLEKHH2, PLEKHH3, PLEKHM1, PLIN3, PLOD3, PLXNA2, PLXNB2, PLXNB3, PLXND1, PM20D1, PMEL, PMEPA1, PMS2, PNPLA5, POGLUT2, POLD1, POLG, POLG2, POLK, POLR2A, POLR2G, POLR3A, POLR3E, POLRMT, POM121C, POPDC2, POU3F4, PPARGC1A, PPBP, PPCS, PPDPF, PPEF2, PPFIA1, PPFIA4, PPM1E, PPME1, PPP1R10, PPP1R12B, PPP1R21, PPP1R3B, PPP1R3F, PPP1R3G, PPP1R9A, PPP2R1B, PPP3CA, PPP6R1, PRAF2, PRAMEF11, PRB1, PRB2, PRCC, PRELP, PREX1, PRG4, PRIMPOL, PRKCA, PRKCD, PRKCSH, PRKX, PRODH2, PROM1, PROS1, PRPF6, PRPF8, PRPH, PRR11, PRR12, PRR14, PRR35, PRRC2A, PRRC2B, PRRC2C, PRRG1, PRRT2, PRRT3, PRRT4, PRUNE2, PSCA, PSMA4, PSMA8, PSMC4, PSMD2, PSMD6, PSME3IP1, PTCD3, PTCH1, PTCHD1, PTGFR, PTGFRN, PTPDC1, PTPN12, PTPN13, PTPN23, PTPN3, PTPN5, PTPRB, PTPRJ, PTPRK, PTPRN, PTPRR, PTPRS, PTPRU, PUDP, PURG, PXDN, PXDNL, PXMP2, PYGB, PYGM, PYROXD1, QPRT, QRICH2, QSOX1, QTMAN, R3HDM1, RAB11FIP4, RAB21, RAB34, RAB5IF, RAD50, RAD51, RAD54B, RADIL, RAG1, RAI14, RALGAPB, RANBP1, RANBP6, RAP1GAP, RAPGEF2, RARS1, RASA1, RASA3, RASAL2, RASGRF1, RASL11B, RAVER1, RB1CC1, RBBP6, RBBP8, RBM20, RBM26, RBM27, RBM41, RBM47, RBMS2, RBP3, RCBTB2, RCC2, RCE1, RCHY1, RECQL5, RELN, REPIN1, RFC1, RFC3, RFX1, RFX7, RGL2, RGP1, RGPD3, RGS12, RGS9, RHBDD3, RHBG, RHNO1, RHOV, RHPN2, RIC1, RIF1, RILP, RIN2, RINT1, RIPK4, RIPOR1, RMND1, RNASEL, RNF112, RNF114, RNF123, RNF141, RNF170, RNF183, RNF213, RNF25, RNF32, RNPEPL1, ROBO1, ROBO2, ROBO3, ROCK2, RP1L1, RPAP2, RPE65, RPH3A, RPH3AL, RPL13A, RPL22, RPS5, RPS6KA3, RPS6KC1, RPUSD2, RREB1, RRM1, RTF1, RTN3, RTN4RL2, RTTN, RUNX1T1, RUNX2, RUVBL2, RXFP2, RYR1, RYR2, S1PR1, S1PR2, SAC3D1, SACS, SAGE1, SAMD14, SAMD9L, SAMSN1, SASH1, SASS6, SBF1, SBNO2, SCAF1, SCAF4, SCAF8, SCAPER, SCARA3, SCLY, SCN11A, SCN1A, SCN5A, SCN7A, SCO2, SCRIB, SCYL1, SDHD, SDK1, SDK2, SDSL, SEC14L3, SEC14L5, SEC16B, SEC31A, SEC63, SELENOV, SELL, SEMA3B, SEMA3D, SEMA3E, SEMA5A, SEMA6B, SEMG1, SENP1, SERPINA12, SERPINB10, SERTAD4, SESN2, SESTD1, SETD1A, SETD1B, SETDB1, SETMAR, SETX, SFI1, SFTPA1, SGK3, SGMS1, SGO2, SGSM1, SGTA, SH2B3, SH2D3A, SH2D3C, SH3PXD2A, SH3RF1, SH3TC1, SHANK3, SHB, SHF, SHFL, SHISA5, SHISAL2A, SHROOM2, SIAH2, SIGLEC1, SIGLEC10, SIGLEC7, SIGLEC8, SIK2, SIN3B, SIPA1L1, SIPA1L2, SIPA1L3, SIRPG, SIRT2, SIX4, SKAP2, SKIC3, SLAMF1, SLC10A2, SLC12A5, SLC16A3, SLC16A4, SLC17A2, SLC18A3, SLC20A2, SLC22A2, SLC22A23, SLC23A2, SLC25A35, SLC25A53, SLC28A1, SLC2A10, SLC30A6, SLC30A7, SLC34A2, SLC35F5, SLC35H1, SLC38A1, SLC38A12, SLC4A1, SLC4A3, SLC4A5, SLC52A3, SLC5A10, SLC5A3, SLC5A5, SLC5A7, SLC60A2, SLC66A3, SLC67A1, SLC6A11, SLC6A18, SLC6A2, SLC6A20, SLC6A9, SLC71A1, SLC75A1, SLC9A2, SLC9A3, SLC9C1, SLFN14, SLIT3, SLITRK5, SLITRK6, SLK, SLTM, SMAD7, SMARCA2, SMARCD3, SMC1A, SMC1B, SMC5, SMC6, SMCHD1, SMCO2, SMCR8, SMO, SMU1, SMYD4, SNED1, SNIP1, SNPH, SNX18, SNX29, SNX31, SNX6, SOCS6, SORCS2, SOWAHA, SOX13, SOX17, SOX3, SP5, SP6, SPAG17, SPANXA1, SPANXA2, SPANXB1, SPATA31D1, SPATA31G1, SPATC1, SPDYC, SPEF2, SPEN, SPG11, SPG21, SPHK2, SPHKAP, SPIN1, SPINK5, SPIRE1, SPMIP3, SPNS3, SPPL2B, SPRED3, SPRTN, SPRY4, SPTA1, SPTY2D1, SRCAP, SREK1IP1, SRGAP3, SRPRA, SRPRB, SRRM2, SRRM4, SRRT, SSB, SSBP4, SSRP1, SSTR3, SSX3, ST14, ST18, ST7, STAB1, STAB2, STAC, STAP2, STARD9, STAT3, STAU1, STEAP4, STK11IP, STK17B, STK38, STOM, STOX2, STRA8, STRADA, STUB1, STX5, STXBP1, STYXL1, SUGCT, SUGP2, SULF2, SULT1E1, SUN1, SUPT16H, SUPT20HL1, SV2A, SVEP1, SYBU, SYCE3, SYCP1, SYMPK, SYN3, SYNE1, SYNE2, SYNGR1, SYNGR3, SYNJ2, SYT1, SYT16, SYT17, SYT3, SYTL1, SYTL3, SYTL4, TAB1, TACC3, TACR1, TACR2, TACSTD2, TAF1, TAF4B, TAF7L, TAPBP, TAPT1, TAS1R2, TAS2R16, TASOR, TATDN2, TBC1D23, TBC1D24, TBC1D25, TBC1D5, TBC1D8, TBC1D9B, TBCA, TBCD, TBKBP1, TBL1XR1, TBP, TBX10, TBX3, TBX4, TBXAS1, TBXT, TCEA3, TCERG1, TCF12, TCF20, TCF7, TCF7L2, TCP11, TDRD1, TDRD6, TDRD7, TEAD1, TEAD2, TECPR1, TECTB, TEDC2, TENM2, TENM3, TENT4A, TEP1, TES, TEX264, TEX30, TFAP2A, TFAP2E, TFEB, TGFBR2, TGIF2LX, TGM5, TGM6, THADA, THAP5, THAP9, THBS1, THBS2, THBS3, THEMIS2, THG1L, THOC3, THPO, THSD4, THSD7A, TIA1, TIAM2, TIMELESS, TIMM29, TJAP1, TLE1, TLE2, TLE3, TLN1, TLR3, TM4SF19, TM4SF4, TMBIM4, TMEM115, TMEM120B, TMEM132A, TMEM161A, TMEM168, TMEM169, TMEM175, TMEM215, TMEM223, TMEM230, TMEM232, TMEM25, TMEM254, TMEM267, TMEM37, TMEM44, TMEM59, TMEM94, TMPRSS13, TMTC4, TNFRSF1A, TNFRSF1B, TNFRSF8, TNFSF13B, TNIK, TNIP3, TNK2, TNKS, TNKS2, TNMD, TNN, TNNI1, TNPO2, TNR, TNRC18, TNRC6B, TNRC6C, TNS1, TNXB, TOM1L2, TOP1, TOPORS, TOR1A, TOR4A, TP53RK, TP73, TPD52L2, TPO, TPP2, TPRX1, TPSG1, TPST2, TRABD2A, TRAF3IP3, TRAF6, TRAP1, TRAPPC11, TREM1, TREML1, TREML4, TREX2, TRHR, TRIL, TRIM16, TRIM35, TRIM36, TRIM37, TRIM47, TRIM49C, TRIM59, TRIM66, TRIO, TRIT1, TRMO, TRMT1, TRMT61A, TRPM1, TRPM3, TRPM6, TRPM7, TRPS1, TRPT1, TRUB1, TSEN54, TSGA10, TSHZ3, TSKS, TSKU, TSNARE1, TSNAXIP1, TSPAN2, TTC16, TTC19, TTC21A, TTC29, TTC34, TTC38, TTC39B, TTF1, TTK, TTLL10, TTLL3, TTN, TUBA3D, TUBA4A, TUBG1, TULP3, TULP4, TUSC3, TVP23A, TYK2, U2SURP, UBA7, UBAP2, UBASH3A, UBE2F, UBE2J1, UBE2Q1, UBE4B, UBN2, UBR4, UBXN6, UGDH, UGGT2, UGT1A1, UGT1A7, UGT2A3, UHRF1, ULK1, ULK3, UMOD, UNC79, UNC80, UNK, UNKL, UPF1, UPF2, UPF3A, UPF3B, URB1, URB2, URI1, USF3, USH1C, USH2A, USP11, USP13, USP24, USP35, USP36, USP4, USP40, USP42, USP49, USP6, USP6NL, UTP18, UTP20, UVRAG, UVSSA, VAC14, VASH1, VASP, VAV1, VCAN, VCP, VENTX, VEZF1, VILL, VMO1, VPS13D, VPS28, VPS4A, VSIR, VTN, VWA5B1, VWA5B2, WAC, WDR26, WDR47, WDR5, WDR53, WDR55, WDR70, WDR81, WDR87, WDR89, WDR90, WDTC1, WFIKKN1, WHRN, WIPF3, WIPI1, WNK1, WNK2, WNK4, WNT16, WRAP53, WWC3, XIAP, XIRP1, XIRP2, XPNPEP1, XPNPEP2, XRN1, YIPF6, YJEFN3, YLPM1, YME1L1, YTHDF2, YWHAG, ZACN, ZAN, ZAP70, ZBED4, ZBED5, ZBTB1, ZBTB10, ZBTB18, ZBTB20, ZBTB26, ZBTB3, ZBTB34, ZBTB37, ZBTB4, ZBTB7A, ZBTB9, ZC3H10, ZC3H4, ZCCHC4, ZCCHC8, ZDHHC1, ZDHHC11, ZDHHC18, ZFAND2B, ZFHX2, ZFHX3, ZFP2, ZFP36L1, ZFP36L2, ZFP64, ZFTA, ZFYVE26, ZGRF1, ZKSCAN4, ZMYM3, ZMYND15, ZMYND8, ZNF174, ZNF180, ZNF205, ZNF215, ZNF236, ZNF257, ZNF260, ZNF263, ZNF280A, ZNF281, ZNF282, ZNF3, ZNF30, ZNF304, ZNF366, ZNF397, ZNF416, ZNF419, ZNF433, ZNF439, ZNF444, ZNF451, ZNF460, ZNF469, ZNF474, ZNF483, ZNF496, ZNF501, ZNF517, ZNF518A, ZNF546, ZNF552, ZNF579, ZNF585B, ZNF592, ZNF600, ZNF606, ZNF608, ZNF609, ZNF620, ZNF624, ZNF648, ZNF653, ZNF658, ZNF671, ZNF681, ZNF682, ZNF703, ZNF707, ZNF711, ZNF713, ZNF730, ZNF735, ZNF775, ZNF792, ZNF804A, ZNF816, ZNF837, ZNF853, ZNF875, ZNF891, ZP3, ZRANB3, ZRSR2, ZSCAN1, ZSCAN18, ZSWIM6, ZSWIM8, ZSWIM9, ZUP1, ZWILCH, ZXDA, ZXDB, ZZEF1, ZZZ3
Column: 13073_2019_654_MOESM2_ESM.xlsx-COGA1_tsv-gene_name

Paper: PMC6599263 (part 3 of 14)
